Paper: PMC9733338
Source: Rummagene, which extracts columns of genes from supplementary tables. Genes are given as human symbols even where the study used another organism, and not in the table's order.

Column: 12915_2022_1473_MOESM3_ESM.xls-Table_S10-Unnamed_1
Caption: carried out two independent rounds of scATAC-seq on rice root tips after exposure of **3**  Additional file 3: Table S10: Enriched TF motifs in differential ACRs upon heat stress for each cluster. (XLS 403 kb)
Genes (7): C2 C3 C4A C5 C6 C7 C9
